Paper: PMC3837320
Source: Rummagene, which extracts columns of genes from supplementary tables. Genes are given as human symbols even where the study used another organism, and not in the table's order.

Column: cancers-02-01528.nxml--CSC_marker
Genes (6): ABCG5, ALDH1A1, CD44, POU5F1, PROM1, SOX2
